Paper: PMC6582484
Source: Rummagene, which extracts columns of genes from supplementary tables. Genes are given as human symbols even where the study used another organism, and not in the table's order.

Column: 12014_2019_Article_9244.nxml--Protein_ID
Caption: protein information and the fold of change in different groups were shown in Table **3**  106 differential proteins associated with sperm functionACEACRACRBPACSBG2ACTR1AAKAP3ARSAATP5DATP5HATP5 JBSPH1C21orf33C9orf9CABYRCALRCCDC108CCDC136CCDC147COX4I1COX5BCOX6B1CRISP2CTSGCYCSCYLC2DNALI1DPCDDPEP3DPY19L2ELSPBP1FKBP1AFSCN3FSIP2GNPDA1HSF2BPHSP90B1HSPA2HSPA5IMMTKLHL10KRT9LDHCMNS1MPC1LMRPS36NAMPTNDUFA4NDUFS3NUP62OAZ3PAFAH1B3PATE1PATE4PGAM2PGK1PGK2PHB2PHGDHPMFBP1PPP4R1PRDX4PREPPRKACAPRSS37PRTN3PSMA1PSMA2PSMA3PSMA4PSMA5PSMB1PSMB4PSMB5PSMB7RAD23BRDH16ROPN1BRUVBL1SEMG1SEPHS1SEPT4SLPISMCPSMRP1SOD1SPA17SPAG6SPANXA1SPANXB1SPATA6SPEM1SPINT3STOMTCP11TEKT1TEKT2TEKT3TEKT4TEKT5TSGA10TXNDC2VAT1VDAC3WFDC8ZPBP1ZPBP2
Genes (105): PREP, KLHL10, TEKT2, SPANXA1, SOD1, PHB2, NUP62, COX6B1, ZPBP2, HSP90B1, ELSPBP1, PPP4R1, ATP5PD, SLPI, TEKT4, RDH16, ARSA, PSMA2, TEKT5, PRKACA, CABYR, PSMA4, ACSBG2, KRT9, KGD4, SPATA6, VDAC3, CYCS, SPANXB1, SPINT3, PSMA3, FKBP1A, NAMPT, SPEM1, STOM, COX5B, SEPHS1, IMMT, RUVBL1, ACR, PSMB7, PSMA1, PRDX4, TCP11, PSMB5, HSPA5, DPCD, COXFA4, FSCN3, SPACA9, GATD3, CRISP2, TXNDC2, MNS1, CCDC136, ZPBP, CALR, CYLC2, HSPA2, GNPDA1, PAFAH1B3, CFAP58, CTSG, PSMB1, PGAM2, AKAP3, PMFBP1, DPEP3, LDHC, CFAP65, FSIP2, PRTN3, PSMB4, PSMA5, TSGA10, DNALI1, DPY19L2, HSF2BP, SEPTIN4, ACTR1A, ROPN1B, WFDC8, VAT1, TEKT1, MPC1L, SPA17, SPMIP6, SEMG1, PGK1, BSPH1, PATE1, ATP5F1D, ACE, RAD23B, NDUFS3, COX4I1, PGK2, OAZ3, PHGDH, SPAG6, SMCP, PATE4, PRSS37, ACRBP, TEKT3
